Gene lists read by software from the paper's tables and supplementary files (Rummagene). Names were converted to human gene symbols, whatever the organism studied; row order is not kept.

Genes (401): GUCY1A2, CORO2A, CSF1, SH3BGRL3, PGP, H2AC17, C6orf141, ATP6V0B, PTK7, ADAMTSL1, UCP2, PTPA, TNNT1, EZH2, SLCO2B1, CCNP, IFIH1, LAIR1, TCIRG1, TUBA1C, TOR3A, B4GALT1, MXRA5, CDCA5, CLCN7, ADAMTS15, MLPH, SH3BP4, TACSTD2, PGK1, ZNF490, CTSC, HEXD, CSPG4, CNKSR3, ALKBH7, ALG10B, DNAJC12, CHD1L, RAP1GDS1, CTSD, SSNA1, FN1, BSPRY, LMX1B, H4C13, TCIM, XBP1, ARHGEF18, TFF1, GPSM3, ZNF777, MRRF, RNF4, GMIP, UHMK1, STX2, ZNF35, PAG1, C1QC, SULF2, MRPL36, MYEF2, TLNRD1, SPNS1, RRM2, GAPT, H3C2, IFI27, HMGB3, SLC8A1, CBX4, H1-3, H2BC17, METRN, SYT13, CELSR1, AIF1, CDH1, H2AC11, SERPINA3, ALDH3B2, SSC5D, NT5DC2, TSTD1, CLEC3A, MZT1, MRPL10, ATP2A3, ABAT, PLEKHO2, PSMD1, BCKDK, MCM4, MCF2L, SYNJ2, CTNNBIP1, PLXNB1, TYMP, TCTN2, H2AC14, OAS2, GBP5, TNK2, GRN, SYNGR2, MIEN1, DOP1A, PEX10, ENTPD5, COL9A2, SHMT2, VWF, KRT8, LAMB2, MYO5B, SCUBE1, SNCA, SBK1, H4C12, FOXP4, OCLN, TSPYL1, SPATS2, LILRB4, PARD6B, HLA-DPA1, GPRIN3, PARM1, MCCC2, ABHD16A, SURF4, ZFAND2B, TPBG, PSMC4, LILRB1, CFAP184, NCKAP1L, CBL, HSPA5, JUN, IPO9, ZNF626, BCOR, APOC1, CSRNP2, C4A, C1QB, COMP, FOXA1, ZZZ3, MKS1, GRINA, KIF26B, BST2, SPI1, NEIL1, GJA1, OLFML2A, HDAC11, ANAPC11, MFAP2, TTYH3, TMEM25, H3C15, HLA-DMB, RPL41, CEACAM5, ITGA4, AGR2, SERHL2, ICAM3, RAB11FIP5, CTAGE8, SRPRB, ITGAL, ITGA11, PIGK, H3C8, ACP2, NECTIN2, RAB3IP, C1orf216, SLC39A6, IMPDH1, PCK2, TPD52, VPS18, PYCARD, RABL2B, TANC2, CHFR, CITED4, COX5A, SEL1L3, PRSS8, AZGP1, MMP9, AP1G1, MICOS10, PLCL1, FCGBP, H3C14, LRRN2, AGRN, ORAI2, COL8A1, NAV2, ATP6AP1, LTF, NEBL, RPN2, MAL2, MMP11, ACOT9, NUP210, SLC27A4, C5AR1, GALNT6, MNT, CAMSAP3, TPH1, EPCAM, NKIRAS2, PPTC7, MSR1, DPP7, HLA-A, ZNF467, IL10RA, CD4, SLC27A3, PPP1R9A, SLC25A39, CCDC88C, MUC1, HSPG2, TMED8, DGKE, ABRACL, CTSS, NOL4L, APLNR, AP1M2, GTF2A2, CELSR2, ZNF256, VWA1, BRF2, TFF3, H2BC11, SORBS2, SERINC2, PLAT, IFNAR2, STK36, GATA3, TPRG1, H3C10, PSMA1, REPIN1, MFHAS1, FCGR3A, SELENOS, MSL3, LRRC26, KRT19, RAB3D, HDAC5, TOP2A, GBP4, DNAJC24, CLDN4, CYC1, PSENEN, BCL3, COX6C, EOLA1, ADAMTS4, GPR160, CISH, H1-5, CYRIB, SKAP1, CUTA, SLC49A4, IFI6, SLC44A4, DENND2D, XAF1, MMP14, ENTPD7, MACO1, HLA-DPB1, CAPN13, FNDC10, KIAA0040, MRPL12, COL16A1, PTGES2, IRF2BPL, SCD, MUC5B, C6orf136, COL18A1, SPOCK2, MTHFD2, WDR55, WDR89, ROBO4, EPPK1, ABCF3, ETFRF1, NOX4, TDG, HMGA1, JRK, KRTCAP2, H2BC15, ADAP1, COL6A1, KCNK6, F2R, ITGB6, RET, MLX, ESR1, CA12, ZNF593, UBE3B, CDC42SE1, TMEM109, FYB1, NAPB, LZTR1, SYTL2, ZNF205, ZBTB18, CEBPB, H2BC14, CHM, HLA-B, RASSF7, IQANK1, CLDN7, S100A14, ADA, CD84, KPNA2, PIK3R3, EVPL, THEMIS2, ITGB2, GIMAP7, CYBB, LMNB1, NFKBIE, TMEM150C, NAA38, PLVAP, UNC5B, FLT4, HLA-F, SLC2A1, NBDY, KCNJ3, APOL1, ZBTB33, IGF1R, NAT1, TSPAN1, ATP1B3, H2BC5, HLA-DMA, HLA-DRA, ADGRF5, ADAM15, SLC1A1, PYCR3, ITGA3, WNT2, FAM234A, LSM4, CXCR4, NAT9, PACSIN2, TESMIN, ZNF365, COL5A2, RGS1, H2BC10, BMPR1B, H3C11, SF3B4, ADA2, GTF3C2, CEACAM6, SPG7, SPDEF, DDX51, KRT18
Column: MCO2-4-e433-s002.xlsx-Sheet1-Unnamed_7
Caption: 27 microRNAs were upregulated in more than half (4 of 7) of T‐sEVs (Table **S2**)  Supporting Information  Click here for additional data file

Paper: PMC10694390 (part 3 of 3)
